Paper: PMC11055860
Gene lists read by software from the paper's tables and supplementary files (Rummagene). Names were converted to human gene symbols, whatever the organism studied; row order is not kept.

Column: 41467_2024_47949_MOESM6_ESM.xlsx-Figure_3-Figure_3A_-_myMAF_up_and_downregulated_genes_in_GO_Signalling
Genes (254): NR4A3 TMEM38B CREB3 CREB3L1 TGFB1I1 BICC1 CALM1 RHOB PDGFRB DOT1L HES1 GPX1 TLE5 PTPRN ZFP36 RASL11B UBASH3B CDH3 NR4A2 HMGN3 ACAA2 JUN MYOF CAMKK2 TNFRSF12A GABRA3 NPR3 VAMP8 NME2 RASGRP2 IFITM3 MAPKAPK3 FOS PHIP PLEKHF1 LAMA2 PLSCR1 RPS27L ALDH1A3 PINK1 CCDC3 KANK1 LIFR SDC1 SERP1 GADD45G NREP MAST4 BNIP3 IFITM1 MEF2C GJC2 ADAMTS12 NRXN1 CDC42BPA AKAP13 RAPH1 UNC13C PPP1R15A CLEC14A TBX2 EMP2 SYT13 ITM2C PRELID1 SCHIP1 THRA TMEM109 ZFP36L2 TCF7L2 TUBB3 ITGA5 SEC13 RCAN1 RERG LY6S PLPP1 KLF2 DNAJA1 DUSP4 TMEM108 NFASC ACVRL1 LRRC8A UFM1 GFRA2 CCNG1 IRS1 CREB3L2 VIPR1 ITGBL1 SCN7A CD34 PTH1R UCHL1 LPAR1 USO1 CDKN1C EGR1 TRIB1 DDIT4 UBB EXT1 SLC6A6 SOCS2 PRNP P4HB PDK1 RAB15 CYP7B1 YBX3 PLEKHH3 ANXA6 PLPP3 LY6E NRP1 EPS8 HMGCR HSPA1A RAPGEF5 ILDR2 HSPA1B THY1 GAB1 CELF4 INAVA DDB1 TMEM204 MAPK6 ITGA8 ARID5B CDKN2B PLK2 SPRY1 CALM2 SH3GLB1 RAP2A NCOR2 CD276 SPRY4 IFNGR1 FOXP1 SASH1 CFL1 SMARCA4 NR3C1 KREMEN1 PFKL FAM162A GRIA3 RUNX1 SERINC3 DAP G0S2 NCALD CYTH3 PLAUR HSPB1 CHST11 ERRFI1 DUSP1 SLC39A14 CGNL1 GUCY1B1 TUBB2B CADM4 DCLK1 PSEN2 ADAMTSL2 PDGFRA NR2F2 DDX3X ZFP36L1 TCF21 MAGED1 RAPGEF4 ZEB2 AVPI1 NRXN2 MAP1B TGM2 ITGA9 LTBP4 ZYX SPRY2 NR1H4 TXNIP TSPAN6 LSP1 NKD1 POR ALDH1A2 DAPK1 APLP2 PTGER3 VDAC2 GAPDH HTRA3 ALDH2 MGLL KCTD11 DBN1 ZC3H12A RECK ATP1B1 SP100 EHD3 IFITM2 NRP2 PREX2 CTTN HEG1 TCIM TNC DAPK2 ABCC9 CDKN2A CDH11 HIP1 NDRG1 EDNRB AR RNF149 SOCS3 RAMP2 BAMBI AUTS2 ADAP2 ENTPD2 NTRK3 STK3 ENO1 NXN ANO1 TPRG1L SLC29A1 RHOC EIF4EBP1 HIGD1A RBPMS SHISA2 DYRK2 MDFIC ACSL4 EPHA7 FLNA FURIN ACTA2 PID1 GUCY1A1 DDR2 SMAD1 NFATC1 ACKR3

Column: 41467_2024_47949_MOESM6_ESM.xlsx-Figure_7-Figure_7A_-_myMAF_up_and_downregulated_genes_in_GO_Extracellular_region
Genes (195): C1QTNF2 COL5A2 VSTM4 COL1A1 FAM180A COL12A1 SPARCL1 SERPINE2 INHBA LOX ADAMTS10 BMP4 CXCL12 IGFBP3 PCOLCE MMP14 ENPP3 OLFML2B COL5A1 ANXA1 COLEC11 CD34 LIFR NPC2 SEMA3D CRLF1 CST3 MGP C2 VCAN OGN FMOD PRSS35 PI15 FBLN1 FSTL1 DKK2 THBS1 SULF1 CTSC MIF GLIPR2 HBEGF LOXL2 PLTP CPXM2 TNFSF12 FCGRT TNXB COL6A6 IGFBP4 PAPPA GHR ITIH5 TGFBI LAMA2 LOXL3 S100A11 SELENOP CXCL14 FBN1 COL14A1 GPC4 HSPA1B CLEC3B GDF10 ADAMTS2 IL33 ITM2B ADAMTSL2 S100A10 FSTL3 DCN GSTM2 LAMA1 DPT COL8A1 C3 CPXM1 SPP1 HMGB1 CILP MFAP4 VEGFD CTHRC1 RARRES2 CRISPLD2 CPQ SDC4 TGFB3 TIMP3 MATN2 PODN HDLBP RNASE4 ADAMTS1 AHSG FBLN7 LBP VEGFA COL1A2 YBX1 FGL2 BMP1 CCDC3 XDH CCN4 PIGQ TGFB2 PLA1A BMPER C1QTNF6 SDC1 COL11A1 FTH1 PLAUR MASP1 NUDCD2 LPL CLIC1 HGF LTBP4 HILPDA IGFBP7 AHNAK PRELP C1QTNF7 LGALS1 COL4A4 WNT5A FBLN5 MMP10 GSTM1 CFH B2M ADAMTS12 TNC TGFBR3 FST SOD3 AEBP1 NGF ICAM1 LAMB2 ACE FZD4 POSTN ELN COL15A1 TGM2 IGF1 ACTG1 TFPI2 TIMP1 COL5A3 F3 ADAMTSL1 CCL2 GSN C4B ITGBL1 ANXA2 ENG COL7A1 DPYSL3 SERPINF1 TGFB1 HTRA3 GPC1 ADAMTS5 WNT11 CFL1 P3H1 FBLN2 FN1 PAMR1 SERPING1 CCL19 SVEP1 GAS6 PGK1 CALU ALDOA IL6ST IFNAR2 ANGPTL2 APOE WNT4 TNFSF9 SMOC2 CP IGSF10 FRZB SRPX2 FLT3LG
